Paper: PMC3973246
Source: Rummagene, which extracts columns of genes from supplementary tables. Genes are given as human symbols even where the study used another organism, and not in the table's order.

Column: cddis2014107a.pdf-3-Gene_name
Genes (20): ALDH1A1 ARHGDIA CAPNS1 CLIC1 EIF3I EIF4H GLO1 H2BC3 HNRNPA2B1 NME2 PARK7 PDHB PHGDH PSMA3 PSMA5 RAB7A RPLP0 SEC13 SKP1 SSBP1
